Paper: PMC8085970
Gene lists read by software from the paper's tables and supplementary files (Rummagene). Names were converted to human gene symbols, whatever the organism studied; row order is not kept.

Column: CAM4-10-3045-s003.xlsx-Sheet1-Unnamed_0
Caption: tumors had elevated levels of PARP4, POLK, CDK7, RAD17 and TP53BP1 (Figure 2A; Table **S3**)  Table S3  Click here for additional data file
Genes (44): PKMYT1, TAF9, VRK1, RAD17, DDIAS, FANCE, CDC6, RMI2, CXCL10, RAD51AP1, RNF4, DAXX, BACH1, MMS22L, TOP3A, CSNK2B, LIG3, BRCC3, POLR2C, CLSPN, UBE2D4, SFR1, TYMS, POLE3, TOP2A, LAMB2, PLK4, RNF138, POLR2B, XRCC6, POLD3, CDK4, RFC2, PARP4, GINS3, CCNA2, KIF2C, POLR3K, POLK, LGMN, CDCA3, CCNC, DNMT1, GNAI3

Column: CAM4-10-3045-s001.xlsx-Figure_1_maf-Hugo_Symbol
Caption: mutations in genes associated with PI3K/AKT/mTOR signaling, DDR and epigenetic regulation (Figure 1; Table **S1**)  Table S1  Click here for additional data file
Genes (13): MSH6, BRCA1, NF1, MGA, CNTRL, PIK3CA, BRCA2, CSMD3, MSH2, TP53, RAD51B, MLH3, AURKA
